Paper: PMC9623292
Source: Rummagene, which extracts columns of genes from supplementary tables. Genes are given as human symbols even where the study used another organism, and not in the table's order.

Column: Table_1.docx-0-Antibody
Caption: Utilized antibodies are listed in **Supplementary Table 1**  Antibodies used for flow cytometry  Click here for additional data file
Genes (14): NCR1 NCR3 EOMES NCR2 IL22 CD14 LAMP1 CD19 KLRD1 PTPRC KIT NCAM1 KLRK1 CD34
